Gene lists read by software from the paper's tables and supplementary files (Rummagene). Names were converted to human gene symbols, whatever the organism studied; row order is not kept.

Genes (9): ATXN3, BMP6, FHIT, GRM7, LRRC7, RASGRF2, SH3BP4, SPATA13, TXNDC16
Column: v1.xml-Table_III-Gene_symbol

Genes (8): CCDC38, CHD1L, CSMD1, KCNK10, NCKAP5, NTRK2, SMARCA2, SYT17
Column: v1.xml-Table_V-Gene_symbol

Paper: PMC3617127
